Source: Rummagene, which extracts columns of genes from supplementary tables. Genes are given as human symbols even where the study used another organism, and not in the table's order.

Genes (7): AKT1 FSHR HRAS LHCGR PRSS2 TSHB TSHR
Column: v1.xml-Table_3-Type_ofgeneticanalysis

Paper: PMC5511631
